Source: Rummagene, which extracts columns of genes from supplementary tables. Genes are given as human symbols even where the study used another organism, and not in the table's order.

Genes (5): NEUROG2, ACTB, POU3F2, MAP2, NANOG
Column: 41598_2020_70362_MOESM8_ESM.docx-0-Gene
Caption: was calculated relative to β-actin (ACTB) expression. All primer sequences are provided in Table **S2**  Supplementary Table S2

Paper: PMC7441064
